Source: Rummagene, which extracts columns of genes from supplementary tables. Genes are given as human symbols even where the study used another organism, and not in the table's order.

Genes (6): ATM BRCA2 CHEK2 HOXB13 MSH2 PMS2
Column: cd-23-0882_supplementary_table_1_suppst1.xlsx-Discovery_cohort-pathogenic_variants

Genes (24): ARID4B ATM CDKN1B CHD1 CUL4A DDAH1 FBXO31 FGF9 HMSD KLF5 MAST4 MCM6 MYC NCOA2 NKX3-1 PPIP5K2 PPP4R2 PTEN RAN RB1 RNLS TMPRSS2 TP63 ZNF292
Column: cd-23-0882_supplementary_table_2_suppst2.xlsx-CNA_Gene_Selection-selected_gene

Genes (8): ABL1 ANGPT1 BPTF CUL3 GGNBP2 HOXC6 TBX3 ZFP36L1
Column: cd-23-0882_supplementary_figures_suppsf1.pdf-1-KDM6A

Genes (6): AKT1 ATM IL10 PSMC3 SFRP1 WNT2
Column: cd-23-0882_supplementary_figures_suppsf1.pdf-2-RPL7L1

Paper: PMC12046336
